Paper: PMC7970128
Gene lists read by software from the paper's tables and supplementary files (Rummagene). Names were converted to human gene symbols, whatever the organism studied; row order is not kept.

Column: fgene-12-619611.nxml--Gene_symbol; fgene-12-619611.nxml--Gene_symbol_1
Caption: CXCL3, CD1B, VIP, F2RL1, FABP4, OXTR, UCN, NOX4, ADIPOQ, and clinical characteristics was found (**Table 6**)  Eighteen genes in the risk score model and clinical characteristics correlation analysisCD1BSLC10A2CXCL3NOX4FABP4ADIPOQF2RL1PLCG2IGKV1-33IGLV6-57INHBANGFRETNLBUCNVIPNGFROXTRTRDCriskScore
Genes (15): RETNLB NGFR OXTR NOX4 F2RL1 PLCG2 ADIPOQ VIP INHBA FABP4 NGF CXCL3 UCN SLC10A2 CD1B

Column: fgene-12-619611.nxml--TF
Genes (24): EPAS1 NR3C1 SPDEF H2AX KLF4 BHLHE40 TFAP2C CENPA CBX7 E2F3 FOSL1 RUNX1 CDK2 EZH2 MAF KAT2B FOXP3 NCAPG MYH11 LMO2 SNAPC4 SPIB SOX4 PBX1

Column: fgene-12-619611.nxml--Immune_Gene
Genes (33): CMKLR1 VIP JAG2 CXCL12 STC1 A2M TNFSF12 IL1RAP NOX4 NPR1 CD79B NR3C2 SLIT2 GUCA2A S1PR1 CCL19 FGF2 CCL28 BIRC5 S100P TLR7 PTH1R NGFR COLEC12 PLCG2 SCG2 INHBA SEMA3G NGF CLCF1 RETNLB PTGDS CD1B
